Paper: PMC8669001
Gene lists read by software from the paper's tables and supplementary files (Rummagene). Names were converted to human gene symbols, whatever the organism studied; row order is not kept.

Column: 41467_2021_27451_MOESM16_ESM.xlsx-Fig_9a-Unnamed_4
Genes (5): CCL2, SERPINE1, POSTN, CXCL1, IL1A
